Source: Rummagene, which extracts columns of genes from supplementary tables. Genes are given as human symbols even where the study used another organism, and not in the table's order.

Genes (406): DDIT4, CPA4, PRSS8, BTG2, DHX15, HSPB8, TGM3, FSTL1, ATG9B, NDRG1, BICDL2, IL20RB, FUT6, SYTL1, ASPH, TIA1, STAU2, GRN, EMP2, MAZ, CDA, MTPN, CTSK, APEX1, ZNF219, ARHGDIB, MAL, VSIG10L, SLURP1, SCNN1A, FGFR3, ALDH3B2, MAP1LC3A, ANAPC5, CD79A, SDR9C7, UGCG, IL36A, KRT76, ADIRF, ANXA9, ZDHHC13, LRATD1, DNAJB6, MUC21, PIM1, NAB1, BTG3, MYO5B, VCAN, TMPRSS11E, SERP1, TACSTD2, IGFBP4, ACIN1, PGLYRP3, CLCN3, CSK, GLTP, BCR, ME1, LYZ, SCD, GALNT1, DEGS1, LGALS7, TMED10, GATAD2A, CYBA, SULT2B1, ALOX12B, SPRR1B, TXNDC5, GGNBP2, TGM6, SEPTIN8, TFAP2A, C1orf116, SPRR3, LCE3D, CRNN, TMEM45A, CSDE1, IL36G, KLK14, COL5A1, GPNMB, SACK1H, DYNLT3, LRRC15, TGM1, BLCAP, SCEL, STUB1, SOD2, KRT80, GNL3, PLA2G4D, NR4A1, TENT5B, RNF141, SLC47A2, PCDH7, KLK7, CRIP1, RIN2, GSDMC, MZB1, COL3A1, CLDN7, SPINT1, QSOX1, SFRP4, THBS2, TM4SF1, CLIP1, SLC25A3, PACSIN3, SNRNP70, CUX1, MAB21L4, ATP5F1A, BCAP31, SLPI, SYPL1, GJB6, LMF2, NCCRP1, ZBTB4, A2ML1, SPINK7, RNF225, PDZK1IP1, EXOC6B, LCN2, CDHR1, ANXA1, PSORS1C2, OCLN, BCL2L1, HOPX, NINJ1, TMPRSS11B, KLK10, EMP1, DHCR24, SPRR2F, AEBP1, TUBB6, RHOD, KRTDAP, CDSN, HMGB1, ATP5F1E, LYPD5, AKR1B10, CANX, GLUL, DIAPH1, ELAVL1, PDLIM4, TENT5C, KRT2, WFDC5, CHMP4C, ELOVL4, PYGL, ATF3, RNF11, HK1, SPRR2D, DLX3, COL12A1, CLDN17, LRRC20, WWTR1, ATP6V1C2, MT1X, MPRIP, C1R, ATP5MC3, CDKN1A, NCK2, DUSP14, CLDN1, IER3, POF1B, VPS37B, CNFN, KRT4, SURF4, ZNF385A, FDCSP, ENAH, COXFA4L3, UBE4B, H4C4, ERO1A, TNFRSF21, ATP5PF, CLDN4, CLIC1, PLCH2, FOS, PRDM1, LYPD2, SORT1, NAA50, LSP1, KLK13, GAS1, IL32, BNIP3L, ZNF598, TGM7, TMEM184A, SLURP2, CLCA4, APRT, ECM1, ATP1B1, COL11A1, CSTB, ASPRV1, DNAJC5, RPTN, PRXL2A, EPS8L1, CALML5, CTHRC1, MTCL1, ABCA12, FBXO45, DAPL1, CLIC3, EIF3B, DSC1, CCL19, ID2, KLHL21, SIVA1, RND3, MALL, TPPP3, FLNB, AP1G2, INAVA, PRDX6, CCER2, RARS1, KRT16, IMPA2, RAB5A, KRT14, LUM, AP3D1, LMO7, GPX3, ARHGAP32, PLBD1, SLC3A2, ITGA3, CA12, SPRR2G, EPHA2, KRT6B, FLG, IGFBP7, KRT3, KCTD11, YPEL3, PPP1R3C, CITED4, JPT1, CD74, NEFL, KRT23, XRCC6, CAMSAP3, ISG15, APCDD1, S100A9, TMEM40, KRT78, GRHL1, LAMB3, MDH2, HEPHL1, RAB11A, DYNLL1, LCE2C, ARPC5L, ARGLU1, ARLN, RASAL1, SPINK5, COX7B, SHISA5, PPIF, UBE2B, CRCT1, YY1, F3, CEACAM5, THEM5, TOLLIP, TMEM54, JCHAIN, TTC9, H1-5, SOX21, LCE3E, TRPV3, SH3BP5L, PHLDA1, RHCG, PPL, CYP4F22, ZNF750, TP53INP2, PSMD2, CXCL13, MYO18A, APOE, RIPK4, ATP5MG, NHSL3, KLK12, MAL2, TREX2, SPRR2A, METAP2, SOX4, BST2, SERPINB11, DMKN, VASN, CERS3, HLA-DPB1, GPRC5A, HLA-DRA, IGFBP3, PPP1CB, FMO2, COL1A1, GSDMA, FSCN1, HINT1, MXD1, KLK6, FAM174C, HSPA2, SACK1B, CITED2, JDP2, HS3ST6, ZFAND6, WFDC12, PRSS27, ELF3, PTOV1, ALOX12, UBC, HNRNPR, GID8, KRT5, HMGCR, BGN, IL36RN, YOD1, SDR16C5, C1S, TAF15, GM2A, RASSF5, SPNS2, DYNLL2, CD82, COL1A2, SPRR2B, IL17RE, IVL, S100A7, GPC1, GPR15LG, SERPINB1, CYSRT1, H2AC7, PRRX1, ZNF428, S100A8, NDUFS6, CCDC6, MMP2, KIF5B, SACK1G, RNF187, PI3, JAG2, FAM43A, CD55, CBX4, PAIP2, FASN, GRHL3, ECHS1
Column: elife-81525-fig1-data1.xls-A1-region0-Unnamed_0
Caption: anatomical regions from a molecular perspective (Figure 1C–E, Figure 1—figure supplements 1 and 2, **Figure 1—source data 1**)  Top spatially variable features in health (referent to Figure 1)

Genes (658): COL6A1, MLLT6, SAT1, MAL, LAMA4, GM2A, TIMP2, SLURP2, ARAP3, DSG1, CDH1, PLBD1, MMP2, RGS5, UTRN, B2M, S100A7, IVL, PPP1R3C, PODN, HRAS, CD55, DSC2, CD36, SDR9C7, JUN, A2M, RMND5A, A2ML1, WFDC12, ZNF185, PPL, ID4, GNAS, ZDHHC13, TGM6, EPHX3, ZFP36L2, TAMALIN, PODXL, TXNIP, DUOX1, C19orf33, SCARA5, CITED4, APLNR, ID3, CEBPD, CCER2, DCUN1D3, HSPB1, DHCR24, PGD, CLIP4, TTC9, GNG11, TNS1, TENT5B, MPZ, NR2F2, CRNN, SLC7A1, IER2, TGM5, MUC21, KRT14, GPRC5A, SDR16C5, QSOX1, S100A14, LY6D, WSB1, TUBA4A, EPAS1, TXN, RGS3, HBA2, SACK1C, MIF, POF1B, TP53AIP1, DCN, FAM3D, LAMC1, CD93, DSC1, NPDC1, MPZL3, CD63, SLC6A9, AVPI1, CYSRT1, LCE3E, ARHGEF4, LTBP4, C1orf115, VCAN, KLK11, SPRR1B, CLCA4, NHERF2, CD24, CLIC3, IFITM2, KCNK6, AQP1, EPS8L1, CBX6, GGT5, PDCD4, PSORS1C2, IGFBP4, VAV3, XBP1, RAB25, PIM1, TINAGL1, THEM5, SPRR2F, S100A16, GPR15LG, HEPHL1, VSNL1, ACE, EPS8L2, RAPGEFL1, KRT16, PPP1CB, COX6A1, ANXA9, TMPRSS11D, OLFML2A, DUSP14, VWF, KLF9, MCL1, CSGALNACT1, ACTA2, EGFL7, CTNNBIP1, SLC2A1, TIE1, NMU, ALDH3A1, NR4A1, KRT10, NID1, TAGLN, HES4, TIMP1, CRYAB, TGM3, CLEC3B, S100A9, S100A8, SPTAN1, CLTB, TBX2, IFITM1, UGCG, TMSB4X, ALOX12, B4GALNT3, AQP3, LYPD5, HLA-E, PSAP, S100A4, MXRA8, FMO2, IL1RN, KRTDAP, KRT6B, CRYBG1, CHMP4C, RAET1E, CIRBP, GPX4, SPARCL1, CDHR1, PDZK1IP1, KLK12, TUBB2A, SOD3, EXPH5, CRIP1, SDCBP2, TNS2, CLDN17, NFATC4, CAV1, IGFBP3, MALL, ELOVL4, LCN2, FN1, CDA, DYNLT3, ABCA8, MFAP4, ENTPD1, OAZ2, MBOAT2, LBH, IL36A, GLUL, SPINT2, IVNS1ABP, GSDMA, SLURP1, HDAC7, CLU, RASAL1, MARCKS, PRSS8, CAVIN1, H1-10, CD74, SACK1G, PECAM1, KRT13, WFDC5, MAP1B, PGLYRP3, KANK1, DBI, CAVIN3, IGFBP5, PDGFB, ADAM33, ESAM, BGN, CSTA, HOMER2, LCE2C, GIMAP1, BICD2, STOM, LTB4R, EZR, ZEB2, CFH, KRT2, TUFT1, KRT23, TMEM45A, NHSL3, EFNA3, LIMS2, APP, SLC16A9, RAMP2, DSC3, GRHL2, HOOK1, ARPC2, PPP1R14C, KLK6, SELENOM, CEACAM5, ALDH3A2, CBR1, RAB10, ARL4D, FAM43A, COL6A2, SCD, NECTIN1, ATP13A4, KANK2, KLK8, DEF6, SPINK5, MAF, LCE3D, GJA1, DNAJB1, HSPA1B, ANXA1, MYC, COL4A2, KRT5, ENDOU, RHCG, NUPR1, ANKRD35, ENG, TACC2, MYH9, NBEAL2, PLA2G4D, SLPI, PDGFRB, SPRR2B, PHLDB1, BAG1, TLN1, GRHL3, FXYD3, CSTB, NFE2L2, NEURL1B, TIMP3, TMEM40, NABP1, CRIM1, PMP22, ERO1A, NOTCH4, C11orf96, PPIF, CD81, CRIP2, JCHAIN, EHD2, PLEC, KRT4, COL18A1, IGFBP2, COL6A3, MAP1LC3A, GIPC1, MCAM, MAPK13, IL20RB, SPINT1, DMKN, PROM2, ANKRD10, FBN1, RAB11A, CLDN7, TACSTD2, ATP6V1C2, KRT1, DEGS1, JUP, LMO7, H1-0, WFS1, BNIPL, PRRX1, EHF, TPM1, SPRR2A, AHNAK, H1-5, CNN3, HMGCR, PTPRB, CERS3, SPRR2G, FGD5, C1S, C3, FUT6, TMPRSS11E, TTC22, OCLN, COL14A1, COL5A1, MFGE8, LAMB1, SFRP4, GJB2, SLC47A2, SERPINB1, EIF4G2, DSP, PLVAP, EPHX1, ALDH3B2, NIBAN2, NCCRP1, MUSTN1, COL15A1, SH3BGRL3, ECE1, LAD1, GRHL1, KRT78, NUCB1, SQSTM1, IFI6, LYPD2, RNASE1, SYNE3, TREX2, COL17A1, FAT2, TSPO, EVPL, PRSS27, TMPRSS11A, TYMP, GOLGA7B, APOE, TPPP3, SOCS3, ANXA5, DEPP1, IPPK, C6orf132, FGFR3, CDH5, CRCT1, PLP2, WDR26, SH3RF2, ESRP1, KPRP, FBLN1, GASK1B, CST3, MAL2, ARGLU1, RHOD, UBC, PLEKHN1, C1orf116, PLEKHG3, SPRR2D, PRKX, PDLIM4, COXFA4L3, TP53INP2, IFITM3, ALOX12B, RHOV, INAVA, FOSB, COL4A1, P4HB, SPARC, EFS, SERPINB2, YOD1, CRABP2, APOD, EPPK1, CCN1, RAB5A, YWHAG, ATP1B1, SBSN, PDLIM2, LGALSL, LTBP3, PCOLCE, CYP2C18, MZB1, IMPA2, FAM110C, TGFBR2, PLXNB1, FSTL1, TPM2, CD99, NFIB, SNED1, METRNL, RNF225, FMOD, DERL3, HLA-A, CPEB2, CCL14, GAS6, PRKG1, KRT80, INF2, HSPG2, SHANK3, ACAP3, PI3, BTG3, PRDX5, MXD1, CLEC14A, ELL2, SELE, SULT2B1, VIM, GPX3, LMCD1, ADCY4, FNDC3B, CFD, MYO15B, PKP3, ARHGEF40, ABCC5, MYH14, CDC42EP5, FLG, TSC22D3, SERPINF1, NHERF1, DKK3, KRT76, SERPINB13, IL36RN, CPXM1, TGM1, SYTL1, ABCA12, ECM1, FTL, FBLN2, TMPRSS11B, KLK13, FABP5, PLPP3, TRIM29, RCAN2, DUOXA1, S100A10, RPTN, TGM7, S100A2, SACK1H, BDH1, PITPNA, AEBP1, DYNLL1, GBP6, SEMA4B, DLG1, KLK10, S100A3, RARRES2, KCTD12, MBD2, SPRY1, PTGDS, DSG3, KLK5, MYL9, CAMSAP3, C1R, SCEL, NECTIN4, PRDM1, TACC1, PERP, CLIC4, PRSS23, FKBP10, PTP4A3, TMOD3, HSPB8, PITX1, SPINK7, ZNF750, SERPINB11, HOPX, IL36G, DDX17, TXNDC5, HEBP2, NES, CLCA2, PPDPF, KLF4, CPEB4, EPGN, CCN2, CYP4F22, ELF3, PA2G4, GJB6, SERPINB5, LUM, TNXB, CLDN4, CLDN5, KLF5, CNFN, MMRN2, ASPRV1, MPZL2, ARL4C, CCDC85C, CXCL14, ABLIM1, PLA2G4F, VAMP8, BCAM, SULF1, TMEM54, KIF1C, CD34, LAMA5, TP63, GSN, RASD1, SPRR3, SOX18, LENG8, GLTP, IGFBP7, GSTP1, SPNS2, ATG9B, SHE, AKR1B10, NAA20, BICDL2, EGR1, KRT3, CELSR2, H3C4, FOS, CD44, COL3A1, CXCL12, H3C11, EID1, CDSN, EIF6, CDKN1A, CLDN1, LGALS7, SCNN1A, SERPING1, ZFP36, IP6K2, ITGA7, VSIG10L, KLK7, ACKR1, MAB21L4, ADIRF, PLXND1, QKI, IFI27, F3, CALD1, ALPL, EMP1, ZBTB7B, CPA4, FOXE1, LYPD3, A4GALT, RHOB, RORA, PREX2, TNS4, OLFML2B, CALML5, CEBPA, NSG1, IFFO2, PKP1, SDC1, ANKRD13D, KLK14
Column: elife-81525-fig1-data1.xls-A1-region1-Unnamed_0
Caption: anatomical regions from a molecular perspective (Figure 1C–E, Figure 1—figure supplements 1 and 2, **Figure 1—source data 1**)  Top spatially variable features in health (referent to Figure 1)

Genes (770): AHNAK2, ARRDC4, SERPINB5, KTN1, WIPF1, HCST, STK4, HSPA1B, TRIB1, FLG, KRTDAP, CRELD2, APOE, SNX20, GSN, UNC93B1, TSPO, INPP4A, CRYAB, DHCR24, GJA1, PGD, CLEC3B, CD63, ALS2CL, NFATC1, TENT5C, S100A16, PLA2G4D, PTPRC, CRNN, PGLYRP3, FOXE1, C16orf54, JAK3, DDR1, SELENOM, SPINT1, CLDN1, MAP1LC3A, MAPT, RUNX3, SELL, IKZF1, FAM43A, TNFRSF1B, LYPD3, FN1, SH3PXD2A, CRIP1, CDC25B, HLA-DOA, NCCRP1, HLA-DPA1, JCHAIN, TXNDC5, DIDO1, CLEC2D, GTF2I, ATP2A3, COXFA4L3, LUM, CASP8, FABP5, ADAM15, DSC2, CYTH4, ISG20, KRT5, TMEM165, THBD, LCN2, CD247, RASGRP2, PDIA4, KRT2, ACAP1, IRF8, TMEM230, GJB2, SLPI, SEPTIN1, TXNDC15, RAB25, SLC47A2, ZBTB7C, CD5, RARRES2, PIM1, IRF1, DSG1, COL4A2, GRK2, DSP, ERO1A, HLA-E, DERL3, AIF1, RGCC, RIPOR2, SPNS2, CXCL13, SPINK5, LMNA, NHSL3, SQSTM1, CARMIL2, SLA, C1QC, SRGN, PRSS27, LGALS1, FSTL1, FNDC3B, YWHAQ, GMFG, IQSEC1, MOB3A, FLT3LG, NFE2L2, NCKAP1L, SOD3, MAP7, LBH, CCR7, ATP5MG, TXN, MIF, SPCS3, H1-0, LCP1, IMPA2, A2ML1, RASSF2, TRAF5, PLBD1, TRAF3IP3, SLAMF7, KLF4, ABCA12, TGM6, RHOF, RHOV, S100A8, IFITM1, TMPRSS11E, C1QB, ITGAL, TP53INP1, ETS1, FBLN2, KRT3, IFFO2, GPR15LG, LSP1, EPS8L1, RAMP3, TRIB2, PI3, PLXND1, PPIF, NIBAN1, KRT78, DNAJB9, MAPK13, RILPL2, S100A4, IVL, SLURP1, RHCG, CLSTN1, MXI1, CD3E, SREBF2, ITM2B, SASH3, SEMA4B, PPIB, UBD, GIMAP4, RAB8B, IRF4, SPOCK2, HLA-DQA1, CTSS, EMP2, HLA-DPB1, PPP1R16B, C1orf116, CXCL14, OGN, MZB1, TMC8, PALM2AKAP2, ACKR1, NUPR1, KRT10, ZFYVE28, SPRR2F, CARD8, ARSA, VAT1, LRATD1, PPP1R18, SOCS3, MAT2A, IL2RB, ZFP36L2, GPSM3, TAPBP, TFAP2A, C11orf96, ABLIM1, EBPL, DLX3, HMGCR, TACSTD2, COTL1, ATP13A4, MMP13, MXD1, CCDC88B, GSTP1, WAS, ANKRD35, SACK1G, SPRR2G, ALOX12B, HSH2D, CD84, PSMB10, SERPINB11, IGSF3, DAAM1, CXCR4, EZR, CCNL1, MARCKSL1, PPL, GSDMA, CD9, VAV3, ERBB2, HEPHL1, IFFO1, S100A9, DNAJB1, PIK3CD, ST14, TPPP3, EMP3, NAMPT, GPC1, PRKAR2B, FCGR2B, COL7A1, PPP1CB, PREX1, KRT13, RASSF1, SBSN, FMOD, APOD, SPINK7, KLK8, KRT80, TGM1, GBP5, IP6K2, IDS, CA12, CLCA2, WFDC12, BTG2, CD24, HSPA8, ITGA4, SDC4, SEMA3F, CIITA, PDZK1IP1, CYBA, ATP13A1, IGFBP7, APOL6, MYH14, SDF2L1, STK10, CD79A, IL36A, LIMD2, MYO1F, IL27RA, MYADM, RGS1, CTNND1, ANXA6, DOCK11, RNH1, MYO1G, TTC9, CD74, SEL1L, SAMSN1, CD14, SAMHD1, EIF4H, SLFN5, PARVG, GBP6, F3, TMPRSS11D, TGOLN2, MICAL1, ATP5F1B, SERPINB9, LCK, KLHL6, VIM, PTMS, MAF, S100A14, CD28, CD6, PKP3, OGT, TCIRG1, CALML5, SLC7A6, MAL2, ARHGAP25, GPX3, ATP1B1, ITPKB, PGGHG, RPTN, RASA2, SFRP2, NFKB2, CCL5, CLIC3, MRFAP1L1, GLUL, ZNF750, IL2RG, CD52, HOPX, SIPA1, DST, CDH1, CBR1, SSR4, PALLD, CDSN, ARHGEF2, EFNA3, EIF4G2, LIME1, IFITM2, RHOB, ZAP70, AKNA, PITPNA, BICD2, COX8A, ACTB, NECTIN1, CTLA4, FCMR, CBX6, MCL1, SMCHD1, JAML, APOBR, GRK6, LPXN, BOC, RASSF4, TP53INP2, IL10RA, VAV1, KLK13, ERBB3, PTPN6, TBC1D10C, KRT23, KLK11, PTGDS, IKZF3, CCER2, MGAT1, TYROBP, CLTB, IL36RN, CUX1, FXYD3, SLFN11, CDHR1, FKBP11, ICAM1, HCLS1, IFNAR2, GIPC1, LAPTM5, NAB1, TUFT1, OS9, JAG1, CXCL12, SLC2A3, LCE3D, EHD1, CDC42SE2, ADA2, PABPC1, ACTA2, CERS3, PIK3IP1, PRDX6, SELPLG, C1S, LAMA3, CCM2, GATA3, FBLN1, H1-10, ARHGDIB, ERN1, GIMAP5, SMAP2, GIMAP1, FTL, GOLPH3, RHOD, HDGF, CLU, DEGS1, FMNL1, EMP1, GPR183, COL3A1, ARHGEF4, MMP19, KCNAB2, PITX2, TXNDC11, RHOH, CORO1A, B2M, KRT16, HLA-A, LRCH4, ARPC1B, LGR4, RNASE1, RAPGEF1, CPEB2, CSTB, EIF4G1, GM2A, MAP4K1, LYZ, IFI30, KCNA3, STK17B, ORAI2, COL6A3, TRIM52, CYTIP, CTHRC1, FBN1, ARHGAP9, CHST2, EDEM1, TNFSF10, CCL18, PTPRF, ZBTB7A, CNOT12, ARRDC3, ALDH2, CCDC69, ST8SIA1, ALOX5, ALDH3A1, KRT14, HLA-DMB, DUOXA1, CD27, GBP2, IL7R, TAGAP, LAT, CFD, F11R, DAPL1, ID1, ITK, XBP1, ALDH3A2, DSC3, CHST11, HSPB1, EIF6, FAM50A, CSF2RA, UBE2J1, RAB43, FAM110C, ATP6V1C2, CSF1, CFLAR, CLIP1, PLCG2, SEPTIN9, PDGFRB, OCLN, NFKBID, GJB6, TCF7, PKP1, FYB1, CLPTM1L, TRADD, TGM3, MPEG1, SOD2, HLA-DMA, KRT4, LCE3E, TNFAIP8, METRNL, PIM2, THEMIS2, ST6GAL1, KLK10, DUSP2, MMP9, DSC1, EMB, TP63, CEBPA, CNFN, KLK7, IDO1, RHOG, CCL21, CCL19, COL17A1, PBXIP1, GTF2IRD1, CYP4F22, KLF5, ADGRE5, STAT5A, ASPRV1, RCSD1, IRF6, SACK1B, CD69, HID1, PPP1R9B, NAIP, TMBIM6, HLA-DRA, DUOX1, SPN, KRT15, SH3KBP1, DOCK8, EHF, SEC11C, NFATC2, LASP1, PCOLCE, NSG1, GRHL1, CCDC91, ITGB2, SIGIRR, TMC6, TPSB2, FNBP1, PLEK, CLDN7, CRLF3, TNIK, SUN2, TUBB2A, IL16, ADAM19, AKR1B10, BIRC3, EPPK1, STAB1, TUBA4A, TGFB1, CTNNBIP1, GMIP, PRDX4, SERPINF1, KDM2B, TIMP1, HNRNPA3, TESPA1, EIF2AK3, LGALSL, PITX1, LTB4R, IVNS1ABP, CHP1, FYN, KANK1, EIF4B, PAG1, COPZ1, CAPNS2, TRPS1, DENND2D, CITED4, ARHGEF1, KLK14, RNF225, NNMT, SACK1H, LMO4, ELF3, TACC2, DUSP14, SEL1L3, ACADVL, TRAF1, IGFBP5, ZC3H12D, CTSZ, VOPP1, RAB10, MPZ, GADD45A, PSD4, PARP15, SYVN1, S100A7, KRT76, CSF2RB, DSG3, CCL22, LCP2, RAB11A, LCE2C, SLK, SAP25, PLEKHO1, IGFBP4, CDKN1B, SFMBT2, CLSTN3, HLA-DOB, SPARC, SKAP1, TSC22D3, C3, EVPL, ITM2C, FGL2, KLF6, GLTP, CYBC1, ZBP1, CD55, CTSG, IGFBP2, CDK6, RNF213, PTK2B, DCN, TMPRSS11B, SPINT2, GRHL2, FDCSP, POU2AF1, ANXA5, KRT6B, RTN4, UCP2, CTSH, IL36G, TEDC1, BTN3A1, TRAK1, CCDC71L, SERPINB13, COL4A1, TYK2, ACAP3, LAD1, HNRNPLL, SDR16C5, BET1L, S100A2, ANP32E, CRABP2, GABARAP, SPRR2D, NFIX, ABCC5, CTSC, SLC38A10, HEBP2, BNIPL, CEP170B, HLA-F, IGFLR1, GRHL3, CD37, KRT1, BHLHA15, ARHGAP4, YOD1, FOSB, RNF166, PLEKHA1, ARF1, RAB30, TNS3, CD3D, PTGR1, ARID5A, PITPNM3, C1R, CPA3, RAC2, PPP2CB, PLA2G4F, S100A10, MAST4, WDFY4, ZNF101, BCL2, MYC, PROM2, TRIM29, SEPTIN6, IL32, MPZL2, ITPRID2, FGFR3, LTB, FXYD5, ARHGAP45, HSPA5, JUP, PECAM1, NCOR2, HLA-C, CD53, CCN2, SYNE3, PPP2R5C, SLC16A9, POF1B, CD4, HERPUD1, ATM, PRDM1, KLK12, FLI1, TBC1D4, TMSB4X, GLIPR2
Column: elife-81525-fig1-data1.xls-A1_-_region2-Unnamed_0
Caption: anatomical regions from a molecular perspective (Figure 1C–E, Figure 1—figure supplements 1 and 2, **Figure 1—source data 1**)  Top spatially variable features in health (referent to Figure 1)

Genes (619): HK1, A2M, TWIST2, FAM53B, LITAF, IGFBP3, PSMB4, NECTIN1, MUC21, ZBTB7C, PLA2G4D, LY6D, ZNRF1, KLK11, MMP2, MAP3K11, PMEPA1, SORT1, LAMA3, MAPRE1, PIM3, EID1, ATG9B, MAL, APOE, IL36G, MX1, SAT1, COL7A1, LAMC2, EMP1, TTC9, ZNF385A, CSTA, DSG3, PGLYRP3, ATP2A2, MARCKS, H1-5, MOV10, S100A7, TLE5, ADAR, CYSRT1, CTNNB1, STARD10, FBN1, RAPGEFL1, TRIP10, CUL3, BNC1, KRT15, COX6A1, PSAP, ACAP3, EIF2S3, UBE2H, ATP5F1D, CTSC, EEF1G, EPHX3, FUT6, LETM1, ARPC1A, ID3, CDA, C19orf53, PSORS1C2, VSIG10L, CRCT1, PERP, COX8A, DLX5, CCN1, BHLHE40, HLA-DPB1, TMOD3, SPON2, UQCRQ, ASPN, PIM1, CDKN1A, TBCB, PPP1R3C, SLPI, KLK13, TALDO1, CLDN17, UBC, POF1B, TMEM109, LRRFIP2, FAT2, TGM7, SPRR2D, SPRR3, PTPRF, CTSA, CCL19, C1orf116, KLK7, MICALL1, PABPC4, MYL12B, COL6A2, TNS4, YOD1, SH3BGRL3, DHCR24, MXD1, SOD2, HNRNPUL2, PHLDA1, CSTB, LAMB3, PPP1CA, KLK14, OPTN, TMPRSS11B, TRIM28, SULT2B1, YARS1, COMT, CYBA, IRF9, GLUL, TREX2, PRKDC, MGLL, CLU, EYA1, MICOS10, SH3RF2, CLIC3, NET1, FAM43A, TJP1, TGM3, ARHGDIB, CRISPLD2, OGN, SEC11C, TNFRSF25, ALDH3A1, CCNI, P2RY1, RAB13, PLA2G4B, TXNIP, LYPD5, TMEM40, GPRC5A, RPTN, ERBB3, DIP2B, IDE, CAMSAP3, CTSB, PGAM1, HBA2, LRATD1, IVL, CPXM2, FLG, SBSN, JUP, RNF225, FDFT1, TINF2, HLA-DRA, MT1E, NFE2L2, CD74, S100A11, CPEB2, PSMB6, MAP7D1, EPHA2, TGM6, CYP26B1, VDAC2, SPINT1, RBM5, ST14, COX6C, HEPHL1, COX6B1, RIOK3, DNASE1L3, CD24, LMNB2, ZDHHC5, CIB1, IRF6, DBI, SLC9A3, FLII, IL36RN, KIF5B, THBD, SGK1, ELF3, KRT2, RANGAP1, KRT6B, HOPX, MBOAT2, TSC22D2, ATP11B, NEBL, FKBP10, CCDC88C, EXT1, SPARC, ALOX12, STAT6, WDR45B, ZFP36L2, SRSF2, IER3, KLK6, FMO2, SHISA5, SNRNP70, TMPRSS11E, MDH2, SUMO3, SOX21, ARHGEF4, SCD, IFITM2, CAPNS2, RSL1D1, MT2A, PTPA, UBE2B, GJB2, MAPK3, KRT3, H4C4, RHBDF2, JPT1, CPNE1, TTC22, VDAC1, MRC2, TLCD3A, SPRR2A, ATP6V1C2, CTSK, CCND2, RCC2, MIDN, LMNA, SYNGR2, DYNLL1, KRT80, CRNN, NAA50, ATP1B1, DYNLT3, PLCH2, DSC1, CLEC3B, BST2, ANXA1, XRCC5, KRTDAP, CDSN, POSTN, C1R, CAV1, SPNS2, NPEPPS, SERPINB5, FSTL1, KRT76, CLEC11A, PPDPF, SUSD6, CLTC, DDX5, SPRR2G, SH3BGRL2, KLK12, TMEM123, DMKN, NSG1, RMND5A, S100A4, PSMB8, BCAP31, GPR15LG, TMSB4X, RBM39, LPIN3, HARS1, SFRP4, PPL, NIBAN2, LCE3D, KRT5, IL32, EEF1B2, GM2A, ERO1A, LAMA5, H3C4, SERPINB11, EFHD2, MAFB, PCOLCE, HSPB8, CLDN4, TRIM29, FBLN1, IGSF3, VSNL1, SACK1H, DUSP7, LMO7, ACTN4, NECTIN4, RNF187, CLIC1, CSK, PITX1, MPST, RALY, ANP32B, ABCA12, TMEM79, SRSF4, BDH1, HTRA1, DLX3, VIM, AEBP1, MAZ, TMEM134, KRT78, LYPD2, SPRR2B, NDRG1, GSTO1, RAB25, FAM89A, FRMD4B, KDSR, SPRR2F, PPIF, SGPL1, MT1X, AQP1, PTTG1IP, STXBP5, AP2S1, LMO4, JCHAIN, TNFRSF21, EHF, SPRR1B, MMP14, CELSR2, WFDC12, MKNK2, PRSS8, HES4, IGFBP4, OAZ1, ARGLU1, RHOD, DYNAP, IK, ACTA2, CERCAM, ARF5, APLP2, COL3A1, CDC42EP1, GPX3, MINK1, VPS9D1, IL1RN, RAC1, DVL1, SEPTIN10, C19orf33, MAP1B, COXFA4L3, EVL, IL36A, FDCSP, PLP2, KCTD12, KTN1, OCLN, RND3, WDR83OS, CD79A, NFAT5, RNASE1, ARL4D, TUBB2A, SLURP2, ACACA, BAG3, TM4SF1, MACROH2A1, TP53INP2, TNFRSF19, CCT2, SPINK7, CXCR4, ASPRV1, PRSS27, CLCA4, RASAL1, PRXL2A, CAPNS1, NRARP, PRDM1, NCCRP1, TGM1, COL6A3, FN1, R3HDM4, TMPRSS11A, TAP1, MVP, AUTS2, GLTP, DSC3, MYH14, MAP1LC3A, ATF3, GAS1, EPS8L1, MAL2, ILRUN, LAMP2, YPEL3, LRP10, RHCG, EIF6, ZFP36, CORO1B, CXCL13, AMD1, RREB1, NBL1, LGALS1, MPP7, ERC1, COL16A1, CALML5, GSDMA, RORA, CDHR1, CRYAB, AKR1B10, SESN3, RBM25, CCER2, EPS8L2, BTG2, MZB1, HS3ST6, MTPN, PLPP3, CHTOP, ABCC1, SLC16A9, AHDC1, SACK1A, COL11A1, CSNK1E, QSOX1, ZNF185, LRBA, CREB3L1, YME1L1, AQP3, CEACAM5, ITGA6, GDI2, KRT13, TPRG1, JARID2, GNA15, COL5A1, BAMBI, ELOVL1, IL13RA1, EIF3K, F3, CPEB4, ATP5F1A, PNKP, NBEAL2, BLCAP, ECM1, AHNAK, BGN, UTP3, EZR, TLN1, TENT5B, RAB11A, THBS2, COL17A1, CCT8, HADHA, CLDN1, PTGDS, GATAD2A, DCN, CNFN, GPX4, CRYBG1, DHCR7, CSNK2B, VCAN, PSMD9, IFITM3, SFT2D2, SS18, MFN2, UBE2R2, ARF1, ELOVL4, SYTL1, HSPA1A, SACK1B, COL1A2, ECPAS, CITED2, SERPINB1, DAZAP1, NCOA4, ITGB4, EHBP1L1, TNIP1, KRT4, COL5A2, SPTAN1, LSP1, COL1A1, HSP90AB1, EIF2B5, AHNAK2, ETS2, COL14A1, ALOX12B, BRK1, PRRX1, THEM5, SLC38A2, ANXA11, KRT23, SCNN1A, NQO1, ATP5MG, C6orf132, ADGRG1, TPPP3, PI3, CEBPD, TMBIM1, GPCPD1, CHMP4C, PKP4, COL12A1, SLURP1, LCN2, HLA-C, NHERF1, TXNDC5, LARGE2, ZBTB7B, NFKBIA, CAPG, WDR26, H1-0, PLXNB2, PIAS3, WFDC5, TACSTD2, KLK10, A2ML1, LGMN, LDB1, TSPO, MALL, FGFR3, TIMP2, COX5A, MMP13, SACK1C, SPINK5, BTG3, CCT5, LCE3E, KRT16, ENDOU, HSBP1, EEF2K, ACAA1, FAM110C, H4C1, SET, ZFP36L1, N4BP1, FOXK2, COL6A1, MAPKAPK3, FXYD3, SCEL, CLDN7
Column: elife-81525-fig1-data1.xls-A1_-_region_4-Unnamed_0
Caption: anatomical regions from a molecular perspective (Figure 1C–E, Figure 1—figure supplements 1 and 2, **Figure 1—source data 1**)  Top spatially variable features in health (referent to Figure 1)

Genes (795): TSPAN4, KCTD12, TMPRSS11D, DSC2, PLPP3, GUK1, TRAK1, COL27A1, HOMER2, SDC1, GM2A, PPP1CB, ESRP2, NHSL3, COL3A1, FOSB, RARRES2, IGFBP2, CRNN, PDGFRB, IPPK, RAB7A, SERPINB1, TGM6, S100A2, VCAN, ZFP36, PTGR1, TMPRSS11A, EHF, RASD1, C19orf33, SACK1H, ABCA12, ALOX12B, TBX2, IFFO2, LMO7, THSD4, CD63, KIFC2, CLDN17, CCL21, ANXA5, FGF7, DCN, EMILIN1, PTGDS, GJB6, KLK7, BGN, TUT7, PODN, KIF26B, EEF1G, MINK1, NHERF1, WEE1, PLXDC2, CHPF, MT1X, IL1RN, PSAP, AKR1B10, MAL2, PLA2G4F, TMEM134, DSP, TUBA4A, DSG3, CRYAB, IVNS1ABP, PRDM1, ITGB5, THBS2, FSTL1, CLCA2, PRELP, GIPC1, PERP, ULK3, EZR, SPON2, TRIM2, GPRC5A, OMD, ADH7, HTRA1, KRT2, CDH1, PDGFRA, DMKN, LGALSL, RAB5IF, LTBP3, ELL2, CLDN4, PROM2, SPRR2G, SERPINB13, TTC22, DYNLT3, NDFIP2, IVL, NEFL, GPRC5B, COL4A1, ASPRV1, DIAPH1, OGN, TP53AIP1, CREB3L1, SSC5D, TPPP3, FKBP10, RACK1, TREX2, SPRR2B, SH3RF2, MKNK2, MALL, NR4A1, DENND2D, LOX, BMP7, TPM1, CSTB, PLA2G4D, CBX6, ALOX12, LYPD5, COL17A1, ATP5F1D, GLTP, FBLN2, SACK1G, FCGRT, C21orf91, GOLM1, TIMP2, SULT2B1, ATG9B, ADAM33, LY6D, PRSS35, COL14A1, SACK1B, HSPA4, EVPL, CBR1, ZNF219, GSTP1, DAPL1, GSTA4, FMO2, PLA2G4B, TMEM79, KANK1, ZNF185, PLBD1, TMEM40, ENO1, SLC25A39, CORIN, BOC, TPM2, CLIC3, ARRDC1, RNF225, PLEKHG6, RPTN, EIF4G1, IFI6, NFATC4, KTN1, S100A11, GLUL, ALDH3A1, SERPINB5, PFN1, CALML5, TJP1, LGR4, AFDN, SERPING1, LAPTM4A, MIF, UQCRC1, KRT4, BICD2, FRMD4B, KRT16, NAGK, C1R, RAB5A, IL11RA, SLC47A2, SORBS3, SPRR1B, HORMAD1, SPINT2, COX5A, SLC6A9, FKBP9, ELF3, PPIB, CAST, CXCL12, CLIP1, PITX2, S100A16, RGS3, STX6, NNMT, COL5A2, SLURP2, PLCH2, ESRP1, DCHS1, SRSF2, VAV3, TMEM54, CPEB2, EHBP1L1, SLC9A3, CASZ1, ECE1, KLK8, KLF5, DHCR7, ADRB2, RHOV, IRF9, ANXA1, MPP7, AVPI1, GRHL1, KRT3, BICDL2, PLTP, SDR9C7, TP53, FMOD, MBD2, TNFRSF21, SACK1A, PRKG1, SIX2, LYPD2, A2ML1, CEACAM5, KIF5B, CDA, FGFR3, PPP1R14C, MARVELD1, SSNA1, LAMA4, KRT14, IL20RB, KLK14, EEF1B2, S100A4, CCER2, MBNL1, DDR1, CYSRT1, HEPHL1, COL11A1, JUP, ISLR, NOC2L, SPARC, KRT76, CELSR2, FAM110C, PGAM1, IGFBP7, DHCR24, TMEM263, DSC1, SPNS2, MYH14, NAA20, IMPA2, EGR1, CTNND1, NME2, OLFML3, NPEPPS, NUAK2, CAPNS2, TSPYL2, PPDPF, CTSK, MGLL, OLFML2B, VAMP8, ZDHHC13, GTF2I, SLK, THBD, MXRA8, TAGLN, ELOVL4, PMEPA1, ALPL, NRARP, FLNA, SLIT3, DUSP7, HRAS, KRT13, NDRG2, BCL2L2, CERS3, PCDHGC3, SH3PXD2B, SERPINF1, FAM162A, MBOAT2, ASPN, ETHE1, SFRP1, TMPRSS11E, ITGB4, PRSS8, KLK11, SCRIB, JAG1, SAMD1, RCN3, LAMB3, RIPK4, CD276, LAD1, RAB31, LSP1, ALS2CL, TMPRSS11B, DBI, TP63, SCEL, LCE3D, LRATD1, HSP90AA1, CRYBG1, ITGBL1, CDC42EP5, SERPINB11, NFIX, BNIPL, LCN2, OCLN, UCHL1, LCE3E, PMP22, S100A7, CLIP4, COXFA4L3, CYP4F22, NFIC, IFITM2, PTK7, CITED2, ZNF750, TSC22D3, TTC9, TMEM184A, ZBTB7C, TIMP1, NBEAL2, LPAR6, CLDN1, NSG1, MYL9, AP2S1, TFAP2A, PHLDB1, DNM1, HINT1, CALD1, PGRMC1, SERBP1, CNFN, COL1A1, HDGF, CA12, HSPB8, SPRR2D, RAPGEFL1, KRT15, EID1, B4GALNT3, TGM3, TNK2, EXPH5, CDH11, COL12A1, H3C4, NAB1, GSTO1, TPD52, EGFL6, LOXL1, FKBP7, AQP1, FABP5, LRRC15, LGALS1, THEM5, NIBAN2, PCOLCE, BTG3, LAMC1, MYLK, VDAC1, WFDC12, KLK6, NEGR1, ZNF385A, TWIST2, DEGS1, PKP1, CRCT1, HSPA9, SPPL3, IRF6, GRHL3, HMGCR, DUOXA1, MFAP2, RANGAP1, FDCSP, SLC39A13, CNN3, CD99, LUM, NISCH, H1-5, CWH43, TWSG1, BAG1, DKK3, KPRP, GPNMB, MMP19, AHNAK2, TP53INP2, MAL, FAT2, SLPI, C1QTNF6, TIAM1, P3H3, NDRG1, TIMP3, MAP1B, COL6A2, FLG, C1S, GAS1, ADAMTS2, EIF3A, EFNA3, REEP4, IGFBP5, LAMB2, CAVIN3, TAGLN2, DNASE1L2, ABLIM1, MMP13, NBL1, CD55, SGK1, SAT1, FARP1, DYNLL1, LIMA1, PRKX, RNF145, EPPK1, ATP6V1C2, CAVIN1, PGLYRP3, HSPB1, CD248, RAB10, MDK, HS3ST6, PTGFR, CCDC120, EBPL, CCN1, GBP6, FTL, CFD, IL36RN, CAPN1, PRSS27, SLC16A9, CCN2, MARCKS, C6orf132, PKP3, RAB25, PIM1, H1-0, SBSN, CLDN7, C1orf116, PSMD2, SLC39A6, LETM1, CLEC11A, BMERB1, ITGA11, IGDCC4, GPR15LG, SLC38A2, SLC7A1, S100A9, TNFSF10, PHLDB2, DSG1, COL5A1, FAT4, SERINC2, RMND5A, MCL1, EPS8L1, PRSS23, UBA52, COL16A1, SPINK5, SPRR2F, MMP14, TACC2, PI3, POSTN, DOCK9, HOPX, EHD2, FBN1, CPXM1, SLURP1, SEMA4B, RORA, NLGN2, CHMP4C, MX1, IGFBP4, PLEKHM2, F3, EXOC6B, FOS, GPX3, VSIG10L, CRISPLD2, CDHR1, THY1, SPINK7, DUSP14, NFE2L2, TNS2, GSN, TMEM45B, TRIM29, H1-10, KRT23, FXYD3, CPEB4, CDC42BPG, ENTPD1, MYCL, KRT80, UBC, KRT78, DUOX2, ANKRD35, DSC3, ID1, FNDC3B, PTPN13, PTPRF, ZBTB7B, SPON1, PITX1, C12orf57, WFDC5, SELENOM, SQSTM1, CCDC80, CLCA4, PDZK1IP1, APP, MRC2, GJA1, PBXIP1, AP1G2, CERCAM, VLDLR, CYP26B1, RASAL1, RHCG, ARPC3, PRRX1, TSPO, SOD3, KRTDAP, LTBP2, ANGPTL2, CPXM2, JPT1, CKB, FUT6, AEBP1, PABPC1, SPINT1, CTHRC1, ERO1A, ENDOU, TXN, LAMP2, TACSTD2, TKT, TSPAN14, SERPINB2, ATP1A1, EMP1, VIM, CXCL13, ERBB2, POLR2A, SELENOP, RAB5B, KRT10, MFAP4, FOXF2, SVEP1, SLC40A1, MPZL2, AQP3, PCDH1, HSP90AB1, MUC21, LAMB1, GCLC, MXD1, CRYBG2, KRT1, HLA-C, IER3, SFRP4, COL6A1, FNDC1, MICALL1, AXL, TNS4, EPS8L2, ARHGEF4, DNAJB1, KLK13, CTNNBIP1, S100A14, ERBB3, SPRR3, P2RY2, BDH1, SCD, NECTIN1, MAP1LC3A, EPHX3, RHOD, APOE, HEBP2, TUBB2A, TOLLIP, LENG8, ZNF503, CTBP1, GAS6, TENT5B, LCE2C, MAT2A, FOXE1, WNK1, GTF2IRD1, HEXB, FAM43A, SMARCA4, ARRDC3, KLK10, RAB11A, GJB2, MAFB, TGM1, SEMA3F, ST14, CLTB, TGM5, COL5A3, APOD, COL1A2, POF1B, GSDMA, NCCRP1, ITGB8, PGD, SDCBP2, CSTA, KRT6B, HSPA1B, PDGFRL, DUOX1, INAVA, LGALS7, FBLN5, RNF141, ETS2, MYD88, NID1, ATP1B1, VSNL1, RIPOR3, RAB3D, SDR16C5, TMEM154, NECTIN4, KLF4, MAST4, MEGF6, COL6A3, IL36A, GRN, SLC22A17, PPIF, SH3BGRL3, MYO15B, TMEM45A, WLS, EIF4B, S100A10, CDSN, CALU, CITED4, ANXA6, ANTXR1, TGM7, SYTL1, LTB4R, PPL, CD24, CDV3, IGSF3, BST2, LAMA5, IL36G, FBLN1, QSOX1, LRP1, SOCS3, OSBPL2, PXDN, FGFR1, HK1, SLC2A1, COL4A2, KRT5, DLX3, AACS, CD81, TENT5A, KIF1C, GOLGA7B, TALDO1, CD44, KLK12, ARPC2, SPRR2A, LYPD3, S100A8, ANK2, MAPK13, FN1, PRXL2A, LMO4, IFI27, MMP2, GLT8D2, PSORS1C2, MTSS1, MYC, JUN
Column: elife-81525-fig1-data1.xls-A1_-_region_5-Unnamed_0
Caption: anatomical regions from a molecular perspective (Figure 1C–E, Figure 1—figure supplements 1 and 2, **Figure 1—source data 1**)  Top spatially variable features in health (referent to Figure 1)

Paper: PMC9897724 (part 1 of 4)
